Paper: PMC11680820
Gene lists read by software from the paper's tables and supplementary files (Rummagene). Names were converted to human gene symbols, whatever the organism studied; row order is not kept.

Column: 41598_2024_Article_79577.nxml-Table_6-Unnamed_0
Genes (11): F5 F11 F12 F9 F7 F2 MAMLD1 F8 F3 F10 ATP5PF
